Gene lists read by software from the paper's tables and supplementary files (Rummagene). Names were converted to human gene symbols, whatever the organism studied; row order is not kept.

Genes (1919): A1CF, AADAT, AAK1, ABCA6, ABCA7, ABCB1, ABCB4, ABCC1, ABCC4, ABCG1, ABCG2, ABHD1, ABHD10, ABHD16A, ABR, ACACB, ACADL, ACADM, ACADS, ACADSB, ACAP2, ACAT1, ACAT2, ACLY, ACMSD, ACOT12, ACOT13, ACOX2, ACP4, ACP5, ACP6, ACSM2B, ACSM3, ACTR2, ACTR3, ACVR1C, ADA, ADA2, ADAM10, ADAM17, ADAM9, ADAMDEC1, ADAMTS17, ADAMTS2, ADAP2, ADCY1, ADCY7, ADGRA3, ADGRE1, ADGRE2, ADGRE5, ADGRV1, ADH1C, ADH6, ADHFE1, ADRA2A, ADSS1, AEBP1, AGA, AGFG1, AGL, AGMAT, AGT, AGTPBP1, AGXT2, AIF1, AIG1, AIM2, AJUBA, AK2, AKAP7, AKAP8, AKAP9, AKIRIN2, AKNA, AKR1B1, ALDH1L1, ALDH2, ALDH8A1, ALDH9A1, ALDOB, ALKBH2, ALKBH5, ALKBH7, ALOX5, ALOX5AP, AMPD3, AMT, ANAPC7, ANGEL1, ANGPTL6, ANK2, ANKRD12, ANKRD29, ANKRD35, ANKRD44, ANLN, ANTXR1, ANXA1, ANXA10, ANXA11, ANXA2, ANXA4, ANXA5, AOPEP, AOX1, AP1G2, AP1S2, AP5M1, APBB1IP, APC, APCDD1, APH1B, APOBEC3B, APOBEC3G, APOBR, APOF, APOL3, APOM, AQP1, AQP3, AQP9, AR, AREL1, ARHGAP10, ARHGAP18, ARHGAP25, ARHGAP30, ARHGAP45, ARHGAP9, ARHGDIB, ARHGEF2, ARHGEF3, ARHGEF6, ARID4A, ARK2C, ARL2BP, ARL4A, ARL4C, ARMCX2, ARPC1B, ARPC2, ARPC3, ARPC5, ARRDC2, ARRDC3, ARSJ, ARSL, ARVCF, ASAH1, ASAP1, ASB2, ASB4, ASB9, ASCC3, ASF1B, ASGR1, ASMTL, ASNS, ASPA, ASPG, ASPHD2, ASPM, ATG3, ATP10A, ATP10D, ATP13A2, ATP1B3, ATP2A3, ATP6AP2, ATP6V0B, ATP6V0D1, ATP8A1, ATP8B2, ATR, AURKB, AXL, AZGP1, B3GAT1, BAAT, BACE2, BARD1, BATF, BATF2, BATF3, BAX, BAZ1A, BBOX1, BCAT1, BCKDHA, BCKDHB, BCL11B, BCL2, BCL2A1, BCL2L14, BCS1L, BDH1, BECN1, BEX2, BICC1, BICDL1, BIN2, BIRC3, BLVRA, BLZF1, BNIP3, BORA, BPHL, BRI3BP, BRWD1, BST2, BTG2, BTG3, BTK, BTLA, BTN2A1, BTN2A2, BTN3A1, BTN3A2, BTN3A3, BUB1B, C11orf71, C14orf132, C14orf180, C16orf54, C19orf33, C1QA, C1QB, C1QC, C1orf115, C1orf162, C1orf216, C1orf54, C2orf15, C3AR1, C3orf38, C4BPB, C4orf33, C5orf22, C6, C6orf120, C7, C8A, C8B, C8orf82, CACNA1H, CACNB3, CALHM2, CALHM6, CAP1, CAPG, CAPZA1, CARD16, CASP1, CASP2, CASP4, CASP8, CAT, CBFB, CBL, CBLN4, CBR4, CBS, CBX7, CCDC146, CCDC17, CCDC170, CCDC88A, CCDC88B, CCL18, CCL19, CCL20, CCL21, CCL4, CCL5, CCL8, CCNA2, CCNB1, CCNB2, CCND1, CCND2, CCND3, CCNE2, CCR1, CCR2, CCR5, CCR7, CCRL2, CCS, CCT5, CD163, CD180, CD1E, CD2, CD200, CD24, CD247, CD27, CD274, CD300A, CD300LF, CD37, CD38, CD3D, CD3G, CD44, CD47, CD48, CD5, CD52, CD53, CD58, CD5L, CD6, CD69, CD72, CD74, CD83, CD84, CD86, CD8A, CD8B, CD96, CDA, CDC14B, CDC20, CDC25A, CDC42EP3, CDC42SE1, CDC42SE2, CDC6, CDC7, CDCA4, CDCA7, CDCP1, CDK1, CDK10, CDKN1A, CDKN2C, CDO1, CDT1, CEACAM19, CELF2, CEMIP2, CENPE, CENPF, CENPK, CENPU, CENPV, CENPW, CEP128, CEP15, CEP43, CFHR2, CFHR5, CFL2, CFTR, CGN, CHAC2, CHD3, CHEK1, CHFR, CHN2, CHST11, CHST12, CHST4, CHSY1, CIDEB, CKAP2, CKS2, CLASRP, CLCN5, CLDN10, CLDN11, CLDN14, CLEC11A, CLEC2B, CLEC2D, CLEC4A, CLEC4E, CLEC7A, CLIC1, CLIC2, CLIC6, CLIP4, CLPX, CLU, CMBL, CMPK2, CMTM3, CMTM7, CMTM8, CMYA5, CNBP, CNGA1, CNKSR3, CNNM3, COBL, COG8, COL18A1, COL1A1, COL1A2, COL21A1, COL3A1, COL4A1, COL4A2, COMMD8, COMT, COQ8A, CORO1A, COTL1, COXFA4L3, CPED1, CPN1, CPSF6, CPVL, CR2, CRIP1, CRISPLD1, CRLF3, CRTAM, CRYBG1, CSF1R, CSF2RB, CST7, CTDSP2, CTIF, CTLA4, CTNNA1, CTNNA3, CTNS, CTR9, CTSA, CTSC, CTSK, CTSS, CUTC, CX3CR1, CXCL1, CXCL10, CXCL11, CXCL16, CXCL6, CXCL8, CXCL9, CXCR3, CXCR4, CXCR6, CYB5D1, CYB5D2, CYBA, CYBB, CYBC1, CYP17A1, CYP1A2, CYP27A1, CYP2A6, CYP2C19, CYP3A4, CYP3A43, CYP3A7-CYP3A51P, CYP4A11, CYP4F3, CYRIA, CYRIB, CYSLTR1, CYTIP, DAAM2, DAB1, DAO, DBF4, DBP, DBR1, DCAF13, DCAF6, DCAF8, DCBLD2, DCDC2, DCK, DCP2, DCUN1D5, DDB2, DDHD1, DDX39A, DDX60, DEF6, DEPDC1B, DERA, DGAT2, DGKA, DHRS9, DHTKD1, DIAPH3, DIRAS3, DKK3, DMXL2, DNAJC10, DNAJC12, DNAJC13, DNAJC5B, DNAJC9, DNASE1L3, DNHD1, DNM1, DNM1L, DNMT1, DNMT3A, DNMT3L, DOCK10, DOCK11, DOCK2, DOCK8, DOK2, DOK3, DONSON, DPYSL2, DR1, DRAM1, DSG1, DTL, DTNBP1, DTX3L, DYNC1LI1, DYNLL1, DYNLT1, DYRK2, E2F3, EAF2, EBP, EBPL, ECH1, ECHDC2, ECHS1, ECI2, ECSIT, ECT2, EED, EEIG2, EFEMP1, EFHD1, EGFLAM, EGR2, EGR3, EHBP1L1, EHD4, EHF, EIF2S1, EIF4B, ELF1, ELF4, ELFN1, ELMO2, ELOVL2, ELOVL5, ELOVL7, ELP5, EMB, EMILIN2, EMP1, EMP3, ENDOD1, ENO2, ENOPH1, ENOSF1, ENPP1, ENPP4, ENPP5, ENPP7, ENTPD1, ENTPD4, ENTPD5, ENTPD7, EOMES, EPB41L2, EPB41L3, EPCAM, EPDR1, EPHB1, EPHX2, EPSTI1, ERBB3, ERLIN2, ERMP1, ERRFI1, ETFBKMT, ETFDH, ETS1, ETV7, EVA1B, EVI2A, EVI2B, EXPH5, EZH2, EZR, F10, F11, F2, F7, F9, FABP5, FAHD2A, FAIM, FAM111A, FAM135A, FAM13A, FAM151A, FAM184A, FAM199X, FAM20C, FAM241A, FAM3B, FAM78A, FAM8A1, FAM9B, FAN1, FANCA, FANCC, FANCI, FAR1, FAS, FASLG, FAT1, FAXDC2, FBXL4, FBXO15, FBXO41, FCAMR, FCER1G, FCGR2A, FCGR3B, FCHO2, FCMR, FCN1, FCRL3, FDXR, FEN1, FERMT2, FERMT3, FERRY3, FES, FGD2, FGD3, FGD6, FGF3, FGFR4, FGL2, FGR, FIG4, FIGNL1, FILIP1L, FLI1, FLNA, FLT4, FLVCR1, FMC1, FMNL2, FMO5, FNIP2, FOLR3, FOXM1, FOXP2, FPR1, FPR3, FRMD3, FRMD6, FRMD8, FSTL3, FTCD, FUT4, FUT8, FXYD1, FXYD2, FXYD5, FYB1, FZD5, GALC, GALNT10, GALNT6, GALNT7, GAMT, GAS2L3, GASK1A, GASK1B, GBA3, GBGT1, GBP1, GBP2, GBP4, GBP5, GCA, GCGR, GCKR, GCNT1, GDF15, GEM, GET4, GGACT, GGT1, GGTA1, GIMAP1, GIMAP2, GIMAP4, GIMAP6, GIMAP7, GINS1, GINS2, GJB1, GK3, GLA, GLIPR2, GLIS3, GLO1, GLRX2, GLRX5, GLS, GLUD1, GLYAT, GLYCTK, GM2A, GMFG, GMIP, GMNN, GNA13, GNAI1, GNB4, GNE, GNG2, GNL2, GNMT, GNPTAB, GNS, GOLM1, GOLT1B, GOT2, GPATCH4, GPBAR1, GPC3, GPCPD1, GPER1, GPNMB, GPR137B, GPR171, GPR18, GPR34, GPR65, GPRC5B, GPX2, GRAMD1B, GRAMD1C, GRB14, GRHPR, GRIK2, GRK3, GRN, GRTP1, GSN, GSTP1, GTF2E1, GTPBP3, GTPBP4, GUCY1A1, GYPC, GYS2, GZMA, GZMB, GZMH, GZMK, H2AX, H2AZ1, HAAO, HACD4, HADH, HAGH, HAO1, HAO2, HAPLN4, HAVCR2, HCK, HCLS1, HCN3, HCST, HDAC2, HDAC3, HDHD3, HEBP2, HEG1, HELLS, HENMT1, HIF1A, HIRIP3, HJURP, HK1, HK2, HK3, HKDC1, HLA-C, HLA-DMA, HLA-DMB, HLA-DOA, HLA-DOB, HLA-DPA1, HLA-DPB1, HLA-DQB1, HLA-DRA, HLA-E, HLA-F, HLA-G, HMGB2, HMGCL, HMGCS2, HMGN1, HMGN3, HMGN4, HMMR, HOGA1, HOMER2, HOPX, HPN, HPR, HPRT1, HPSE, HPX, HRAS, HRCT1, HS3ST1, HSBP1L1, HSD17B14, HSD17B6, HSD17B8, HSH2D, HSPA13, HSPA4, HSPA6, HVCN1, HYI, ICAM1, ICAM2, ICOS, IDH3B, IDO1, IER5, IFI16, IFI27, IFI35, IFI44, IFI6, IFIH1, IFIT2, IFIT3, IFIT5, IFITM1, IFNAR2, IFNG, IFNGR1, IFNGR2, IFT46, IGFALS, IGK, IGSF21, IGSF6, IGSF8, IKBIP, IKBKB, IKBKE, IKBKG, IKZF1, IKZF2, IKZF3, IL10RA, IL12RB1, IL15, IL16, IL18, IL18BP, IL1B, IL21R, IL27RA, IL2RB, IL2RG, IL32, IL4I1, IL6R, IL7, IL7R, INAFM2, INAVA, INPP4A, INPP5D, INTS13, INTS6L, INTS7, IPCEF1, IQGAP1, IQGAP2, IRAG2, IRAK3, IRF1, IRF6, IRF8, IRF9, ISG15, ISG20, ITGA4, ITGA6, ITGAL, ITGAM, ITGAV, ITGB2, ITGB8, ITIH1, ITIH2, ITK, ITM2A, ITPR1, IVD, JAK2, JAK3, JAKMIP2, JAML, JCHAIN, JPT1, JUN, JUNB, KALRN, KBTBD11, KBTBD8, KCNAB2, KCNJ10, KCNJ16, KCNMA1, KCNN2, KCTD12, KDELR3, KHK, KIAA0040, KICS2, KIF11, KIF18B, KIF20A, KIF21B, KIF2A, KIF4A, KIF5B, KLF12, KLF4, KLF6, KLHDC1, KLHDC10, KLHDC2, KLHDC3, KLHL13, KLHL29, KLHL35, KLHL6, KLKB1, KNTC1, KPNA2, KRT18, KRT19, KRT23, KRT7, KRT8, LACC1, LACTB, LAIR1, LAMA2, LAMA3, LAMP3, LAP3, LAPTM5, LASP1, LAT, LAT2, LAX1, LAYN, LBH, LCAT, LCK, LCP1, LCP2, LDHB, LDHD, LEF1, LFNG, LGALS2, LGALS3, LGALS3BP, LGALS9, LGMN, LGR4, LGSN, LHFPL2, LILRA1, LILRA6, LILRB1, LILRB2, LILRB3, LIPC, LMNA, LMO2, LNP1, LNPEP, LOX, LOXL1, LPAR2, LPAR5, LPCAT1, LPCAT2, LPCAT4, LPXN, LRCH4, LRP10, LRRC1, LRTOMT, LST1, LTB, LUM, LXN, LY75, LY86, LY9, LY96, LYN, LYNX1, LYSMD2, LYVE1, LYZ, MAB21L2, MACROD1, MACROH2A1, MAD2L1, MAFF, MAGEB3, MAML2, MAMLD1, MAN2B1, MANF, MAOA, MAOB, MAP1LC3B, MAP2K1, MAP3K1, MAPK1IP1L, MAPRE1, MARCHF1, MARCKS, MAT1A, MAX, MBD2, MBOAT1, MCEE, MCM2, MCM3, MCM4, MCM5, MCM6, MCOLN1, MCOLN2, MCTP1, MCUB, MDFIC, MDK, MDM2, MDN1, ME2, MEAF6, MELK, MEOX1, MET, METAP1D, METRNL, METTL8, METTL9, MEX3C, MFAP3L, MFAP4, MFHAS1, MFSD1, MFSD6, MGAT5, MGMT, MGP, MICB, MICU1, MIS18BP1, MKI67, MLKL, MLPH, MLYCD, MMAB, MMD, MMP19, MMP2, MMP7, MMUT, MNDA, MOB1B, MOB3A, MOGAT2, MORC4, MPDZ, MPEG1, MPND, MPP1, MPST, MPZL1, MR1, MRAS, MRC2, MREG, MROH2A, MS4A1, MS4A4A, MS4A7, MSH2, MSL1, MSL3, MSN, MSR1, MTARC1, MTARC2, MTCL1, MTERF4, MTHFD2, MTMR2, MTSS1, MVB12A, MVP, MX1, MXI1, MYBL1, MYC, MYH9, MYL12A, MYLIP, MYO1F, MYO5A, MYO5B, MYOF, MZB1, MZT1, NABP1, NALCN, NANS, NAP1L1, NARS2, NAV3, NBEAL2, NBN, NCAPG, NCEH1, NCF2, NCK1, NCKAP1L, NCOR2, NDC80, NDE1, NDRG2, NECAP2, NEDD9, NEK2, NEURL1B, NF2, NFAM1, NFE2L3, NFKBIE, NHERF2, NHSL1, NHSL3, NIBAN1, NICOL1, NIN, NIPSNAP1, NKD2, NKG7, NLRC3, NLRC4, NLRC5, NMD3, NMI, NMRK1, NOAZFP, NOD2, NOL8, NPC2, NPNT, NPR1, NR1I2, NR1I3, NR3C2, NR5A2, NRROS, NSMAF, NT5C3A, NUDT6, NUF2, NUP42, NUP93, NUSAP1, OAS2, OAS3, OASL, OCIAD2, OGFOD2, OGFRL1, OGG1, OIP5, OLA1, ORC6, OSBPL3, OSBPL6, OSCAR, OSGIN2, OTUD6B, OTULINL, OVGP1, OXCT1, P2RY13, P2RY14, P2RY6, P2RY8, P3H1, PACC1, PACSIN3, PAFAH1B3, PAG1, PAIP2B, PAOX, PAPLN, PAPOLG, PAQR4, PAQR8, PARN, PARP12, PARP14, PARP16, PARP8, PARP9, PARVG, PAX5, PBDC1, PBK, PBLD, PCBD1, PCED1B, PCK2, PCLAF, PCNA, PCOLCE2, PDE7A, PDGFD, PDK2, PDK4, PDP1, PDSS1, PDZK1IP1, PEA15, PEBP1, PECAM1, PEMT, PER2, PEX16, PEX19, PFKFB3, PFKFB4, PFKP, PFN2, PGAP3, PGLYRP2, PGM1, PHF11, PHF19, PHLDA1, PHLDA2, PHLPP1, PHLPP2, PHTF2, PHYH, PHYHD1, PI4K2A, PIGR, PIGV, PIK3CD, PIK3CG, PIK3R3, PIK3R4, PILRA, PIP4K2A, PITPNM3, PIWIL4, PKIB, PKLR, PKM, PLA2G2D, PLA2G4A, PLA2G4C, PLA2G7, PLAAT4, PLAC8, PLBD1, PLCXD2, PLCXD3, PLEK, PLEKHA2, PLEKHA4, PLEKHB2, PLEKHO1, PLEKHO2, PLG, PLIN4, PLIN5, PLK2, PLK4, PLP2, PLPP2, PLPP3, PLPPR2, PLSCR1, PLXDC2, PLXNA1, PLXNC1, PMAIP1, PMEPA1, PMM1, PNMA1, PNMA2, PNMA8A, PNO1, PNRC2, POC1A, POLDIP2, PON1, PON3, POU2AF1, PPA1, PPHLN1, PPIC, PPID, PPP1R16B, PPP1R18, PPP1R1A, PPP2R5D, PPP4R1, PPP4R4, PPP6R2, PPT1, PRC1, PRDM1, PRDX3, PRF1, PRKAB1, PRKCB, PRKCH, PRKX, PRLR, PRMT2IP, PROC, PROS1, PRPF40A, PRPSAP1, PRR7, PRXL2A, PRXL2B, PRXL2C, PSEN1, PSMB10, PSMB8, PSMB9, PSMC4, PSMD10, PTAFR, PTBP3, PTGER4, PTGR3, PTGS1, PTH1R, PTMS, PTOV1, PTPN22, PTPN6, PTPN7, PTPRC, PTPRCAP, PTPRE, PTPRO, PTTG1, PUM3, PVRIG, PWWP2B, PXMP2, PYCARD, PYHIN1, QDPR, QPCT, QPRT, R3HDM2, RAB10, RAB11FIP3, RAB17, RAB1A, RAB31, RAB8B, RABEP2, RAC2, RACGAP1, RAD51AP1, RALGAPA2, RALGDS, RAMP1, RAP2A, RAP2B, RAPGEF6, RARRES1, RASGEF1A, RASGRP1, RASSF2, RASSF3, RASSF4, RB1, RBM12, RBM15, RBM3, RBP5, RC3H2, RCAN3, RCBTB1, RCC2, RCL1, RCSD1, RDH10, REC8, RECQL, REEP2, RETREG1, RFC3, RFC4, RFX5, RGCC, RGL1, RGS1, RGS10, RGS18, RGS19, RGS4, RHNO1, RHOG, RHOH, RHOQ, RILP, RIOX2, RIPK2, RIPOR2, RMI2, RMND5A, RNASE1, RNASE4, RNASE6, RNASEH2A, RNASET2, RNF103, RNF125, RNF145, RNF166, RNF170, RNF213, RNF4, RNF6, ROBO1, ROBO3, ROCK1, RORC, RP2, RPIA, RPS27L, RPS6KA1, RPS6KC1, RRAGC, RRM2, RRM2B, RSAD1, RSAD2, RTN1, RTP4, RTTN, RUBCNL, RUNDC3B, RUNX2, RUNX3, S100A11, S100A4, S100A6, S100A9, SAC3D1, SAE1, SAMD11, SAMD3, SAMD4A, SAMD9, SAMD9L, SAMHD1, SAMSN1, SAP30, SAP30L, SARDH, SASH3, SAT2, SATB1, SCG5, SCLT1, SCLY, SCPEP1, SCYL2, SDC2, SDHD, SEC22B, SEC22C, SEC62, SECTM1, SEL1L3, SELENBP1, SELENOM, SELENON, SELL, SELPLG, SEMA3C, SEMA4D, SEPHS2, SEPTIN1, SEPTIN2, SERPINA3, SERPINA5, SERPINB1, SERPINB9, SERPINC1, SERPINE2, SERPINF1, SERPINF2, SERTAD1, SERTAD2, SESN2, SETX, SFMBT2, SFPQ, SFT2D3, SFXN3, SGK1, SGPL1, SGTB, SH2D1A, SH3BGRL, SH3BGRL3, SHH, SHMT2, SHTN1, SIDT1, SIGLEC1, SIGLEC10, SIGLEC9, SINHCAF, SIRPG, SIRT3, SIT1, SKA1, SKAP1, SKAP2, SLA, SLA2, SLAMF1, SLAMF6, SLAMF7, SLAMF8, SLC10A1, SLC12A1, SLC12A2, SLC12A4, SLC13A5, SLC16A10, SLC17A2, SLC18B1, SLC19A1, SLC19A2, SLC22A1, SLC22A7, SLC25A13, SLC25A24, SLC25A28, SLC25A37, SLC26A2, SLC27A5, SLC28A1, SLC29A3, SLC2A2, SLC2A3, SLC2A6, SLC36A1, SLC37A4, SLC38A1, SLC39A10, SLC46A1, SLC47A1, SLC51B, SLC61A1, SLC66A2, SLC66A3, SLC6A1, SLC6A13, SLC6A16, SLC6A6, SLC71A2, SLC7A1, SLC7A6, SLC7A7, SLC8A1, SLC9B2, SLCO1B1, SLCO2A1, SLFN11, SLFN12, SLIT2, SLITRK3, SMARCA4, SMC4, SMDT1, SMIM3, SMOC1, SMURF2, SNRNP25, SNX20, SNX6, SNX7, SOD1, SORD, SORL1, SOWAHC, SOX13, SOX4, SOX5, SOX9, SP100, SP110, SP140, SPA17, SPATS2, SPDL1, SPG21, SPI1, SPIN3, SPIN4, SPOCK2, SPON1, SPP1, SPR, SPRED1, SPRING1, SPRYD4, SPSB1, SPSB3, SRD5A2, SRGN, SRXN1, SS18L1, ST13, ST3GAL6, ST6GAL1, ST8SIA4, STAB1, STAMBPL1, STAP1, STARD3NL, STAT1, STK10, STK17A, STK17B, STK24, STK38, STK39, STK4, STON2, STRADB, STX11, STX12, STX6, STX7, STXBP3, SUCO, SUGCT, SUN5, SUSD1, SYK, SYNM, SYNPO, SYT13, SYT17, TACSTD2, TADA1, TAGAP, TAGLN2, TAP1, TAP2, TAPBP, TAPT1, TAT, TAX1BP1, TBC1D10C, TBC1D13, TBC1D14, TBC1D31, TBXAS1, TC2N, TCEA3, TCEAL9, TCF19, TCF4, TCFL5, TCHH, TCIRG1, TDRD7, TDRKH, TECR, TES, TESC, TFEC, TFPI2, TFR2, TGDS, TGFB1, TGFB2, TGFBR1, THAP9, THBD, THBS1, THBS2, THEM6, THEMIS, THEMIS2, THNSL1, THRB, THY1, TIGAR, TIGIT, TIMP1, TIPE2, TJP2, TK1, TKFC, TLR2, TLR3, TLR4, TLR7, TLR8, TM6SF1, TM6SF2, TMC4, TMC6, TMC8, TMCO6, TMEM106C, TMEM107, TMEM120A, TMEM144, TMEM165, TMEM176B, TMEM200A, TMEM220, TMEM229B, TMEM243, TMEM256, TMEM273, TMEM50B, TMEM51, TMEM52, TMEM87B, TMEM9B, TMOD3, TMPRSS6, TMSB10, TMSB4X, TMT1A, TNFAIP2, TNFAIP3, TNFAIP8, TNFRSF10A, TNFRSF12A, TNFRSF17, TNFRSF1B, TNFRSF21, TNFSF13B, TNFSF8, TNXB, TOP2A, TOX, TOX3, TP53BP2, TP53I3, TPGS2, TPPP2, TPX2, TRABD2B, TRAF3IP3, TRAF5, TRAFD1, TRAPPC6A, TRAPPC8, TRAT1, TREM2, TRERF1, TRIB1, TRIB2, TRIM14, TRIM21, TRIM22, TRIM31, TRIM5, TRIM59, TRIM69, TRIP12, TRIP4, TRMT10A, TSLIG3A, TSPAN33, TSPAN7, TTC36, TTC38, TTK, TTL, TUBA1A, TUBG1, TUT7, TXNDC9, TXNRD1, TYMP, TYMS, TYROBP, UAP1L1, UBA3, UBA6, UBASH3B, UBB, UBE2A, UBE2C, UBE2D1, UBE2J1, UBE2L6, UBE2S, UBE2T, UBLCP1, UBP1, UBTD2, UCP2, UHRF1, UNC13D, UPB1, USP14, USP3, USP30, USP4, UTP18, UTP3, UTS2, UXS1, VAMP5, VARS2, VAV1, VAV3, VCAN, VIL1, VIM, VNN2, VOPP1, VPS37A, VPS45, VSIG4, VSIR, VSNL1, WARS1, WASHC2C, WASHC5, WBP2, WDFY4, WDR19, WDR59, WFIKKN1, WIPF1, WSB1, WSB2, XCL1, XPNPEP1, YAP1, YIPF5, YWHAB, YWHAH, YWHAZ, ZAP70, ZBTB33, ZC3H12D, ZCCHC14, ZFP1, ZFTA, ZFYVE1, ZFYVE21, ZGPAT, ZHX3, ZKSCAN1, ZMAT3, ZNF101, ZNF143, ZNF185, ZNF200, ZNF267, ZNF367, ZNF395, ZNF511, ZNF544, ZNF557, ZNF831, ZNFX1, ZSCAN21, ZWILCH, ZWINT
Column: IMT2-3-e221-s001.xlsx-S2-Table_S2_Differential_expressed_genes_HBeAg_Hepatitis_vs_HBeAg_infection

Genes (1771): A1BG, AADAC, AAK1, ABCB1, ABCC1, ABCG1, ABCG2, ABHD1, ABR, ACAA1, ACAA2, ACADL, ACAP2, ACAT1, ACER3, ACMSD, ACOT13, ACOX2, ACP1, ACP5, ACSL4, ACTN1, ACTR2, ADA, ADA2, ADAM10, ADAM17, ADAM28, ADAMDEC1, ADAMTS2, ADAP2, ADAR, ADCY4, ADCY7, ADGRA2, ADGRE2, ADGRE5, ADGRV1, ADH1B, ADH1C, ADH4, ADI1, ADK, ADPGK, AEBP1, AFG2A, AGT, AGXT, AIF1, AIFM2, AIM2, AKAP5, AKNA, AKR1B1, AKR1C1, AKR1C4, AKR7A3, ALB, ALDH1L1, ALDH2, ALDH7A1, ALDH8A1, ALDH9A1, ALDOB, ALKBH5, ALKBH7, ALOX5, ALOX5AP, AMBP, AMPD3, AMT, ANAPC11, ANG, ANGEL1, ANGPTL6, ANK2, ANKRD10, ANKRD12, ANKRD13A, ANKRD17, ANKRD22, ANKRD30A, ANKRD44, ANLN, ANOS1, ANTXR1, ANXA1, ANXA11, ANXA4, ANXA5, AOAH, AOX1, AP1S2, AP4E1, APCS, APOA1, APOA2, APOB, APOBEC3B, APOBEC3C, APOBEC3G, APOC1, APOC3, APOE, APOH, APOL3, APOL6, APOM, AQP1, ARF6, ARG1, ARGLU1, ARHGAP12, ARHGAP17, ARHGAP18, ARHGAP25, ARHGAP30, ARHGAP45, ARHGAP9, ARHGDIB, ARHGEF2, ARHGEF3, ARHGEF6, ARID4B, ARID5B, ARK2N, ARL11, ARL15, ARL4C, ARL6IP6, ARMC10, ARMCX1, ARMCX2, ARPC1B, ARSB, ASAH1, ASAP1, ASAP2, ASAP3, ASB2, ASF1B, ASGR1, ASGR2, ASL, ASMTL, ASPHD2, ASPM, ASXL2, ATAD2, ATF7IP2, ATP10D, ATP11A, ATP1B3, ATP23, ATP2A3, ATP2B4, ATP5MK, ATP5PD, ATP5PF, ATP6V1B2, ATP7A, ATP8A1, ATP8B2, ATP8B4, ATPAF1, ATPAF2, ATR, ATRX, AURKAIP1, AVL9, AXL, AZGP1, B3GALNT2, BACE2, BAG3, BAK1, BATF, BATF2, BAX, BAZ1A, BBOX1, BCAT1, BCKDHA, BCL11B, BCL2, BCL2A1, BCL2L14, BCLAF3, BCS1L, BDH2, BEX2, BEX4, BHMT, BICC1, BICDL1, BIN2, BIRC3, BLOC1S1, BLTP3A, BLVRA, BMERB1, BMS1, BRI3BP, BTD, BTF3, BTG2, BTG3, BTK, BTN2A1, BTN2A2, BTN3A1, BTN3A2, BTN3A3, BUB1B, BUB3, C11orf71, C12orf75, C16orf54, C1QA, C1QB, C1QC, C1orf162, C1orf53, C1orf54, C3, C3AR1, C4BPA, C4BPB, C5AR1, C6orf62, C7, C8A, C8orf82, CA2, CALHM6, CAMTA1, CAP1, CAPZA1, CARD16, CARD6, CARD8, CASP1, CASP14, CASP2, CASP8, CAT, CBFB, CBL, CBLB, CBS, CCDC127, CCDC146, CCDC57, CCDC88A, CCDC91, CCL18, CCL19, CCL20, CCL21, CCL4, CCL5, CCL8, CCNA2, CCNB2, CCND2, CCND3, CCNE2, CCNF, CCNG2, CCR1, CCR2, CCR5, CCRL2, CCS, CCSAP, CCT6B, CD163, CD163L1, CD180, CD1E, CD2, CD200, CD24, CD244, CD247, CD27, CD274, CD2AP, CD300A, CD300LF, CD38, CD3D, CD3G, CD44, CD48, CD5, CD52, CD53, CD5L, CD69, CD72, CD74, CD81, CD83, CD84, CD86, CD8A, CD8B, CD96, CDA, CDC20, CDC25B, CDC42EP3, CDC42SE2, CDC7, CDCA5, CDCA7, CDH11, CDH6, CDK1, CDKN2C, CDKN3, CELF2, CENPE, CENPF, CENPV, CENPW, CEP350, CEP41, CEP43, CERS2, CES1, CFAP119, CFAP68, CFHR2, CFLAR, CHCHD10, CHFR, CHMP2A, CHN2, CHPT1, CHRDL1, CHST11, CIMAP1B, CISD3, CKAP2, CKS2, CLDN11, CLEC2B, CLEC4A, CLEC7A, CLHC1, CLIC2, CLIC6, CLIP4, CLPP, CLPTM1L, CLRN3, CLU, CMBL, CMC4, CMKLR1, CMPK2, CMTM7, CMTM8, CNBP, COL14A1, COL16A1, COL1A1, COL1A2, COL3A1, COL4A1, COL5A1, COL5A2, COMT, COPZ2, CORO1A, COTL1, COX18, COX5B, COX6A1, COX7C, COXFA4, COXFA4L3, CPB2, CPNE5, CPVL, CRADD, CREB1, CRIP1, CRLF3, CRTAM, CRYBG3, CRYL1, CSF1, CSF1R, CSF2RB, CSRNP2, CST7, CTLA4, CTSA, CTSC, CTSF, CTSK, CTSS, CTTNBP2NL, CUL4B, CUTC, CX3CR1, CXCL1, CXCL10, CXCL11, CXCL16, CXCL6, CXCL9, CXCR3, CXCR4, CXCR6, CYB5A, CYB5D2, CYBA, CYBB, CYLD, CYP1A2, CYP2A6, CYP2A7, CYP2C8, CYP2C9, CYP2E1, CYP3A4, CYSLTR1, CYTIP, DAAM2, DAB2, DAO, DBI, DBR1, DCK, DCP2, DCTN4, DCXR, DDX39A, DDX60, DEF6, DEK, DENND1C, DENND5A, DEPDC1B, DERA, DGAT2, DGKA, DGKH, DGKZ, DGLUCY, DHRS12, DHRS9, DIRAS2, DLGAP5, DLL1, DMXL2, DNAJC19, DNMT1, DOCK10, DOCK11, DOCK2, DOCK8, DOCK9, DPH5, DPT, DPYSL2, DRAM1, DTL, DTX3L, DUS1L, DYRK1A, DYRK2, DZIP3, E2F3, E2F8, EBPL, ECHS1, ECI2, ECSIT, ECT2, EDNRA, EEF1A1, EEIG2, EFEMP1, EFHD1, EGR2, EHBP1L1, EHF, EIF1, EIF4EBP1, ELF1, ELF4, ELK4, ELMO2, ELOVL7, ELP5, EMB, EMILIN2, ENPP2, ENPP4, ENPP5, ENTPD1, ENTPD4, EOMES, EPB41, EPB41L2, EPB41L3, EPB41L4B, EPB41L5, EPCAM, EPHA3, EPHX2, EPSTI1, ERG28, ERI1, ERMP1, ETFB, ETNK1, ETNK2, ETS1, ETV1, ETV3, EVA1A, EVI2A, EVI2B, EXOC1, EXOC3L2, EXOC8, EXOG, EZH2, F10, F11, F13A1, F2, F9, FAAH, FABP5, FAHD2A, FAM111A, FAM135A, FAM13B, FAM13C, FAM149A, FAM199X, FAM217B, FAM78A, FANCD2, FANCI, FANCM, FAR1, FASLG, FAT1, FBLIM1, FBXO41, FCAMR, FCER1G, FCGR2A, FCGR3B, FCMR, FCN1, FCRL3, FDX1, FERRY3, FGB, FGD2, FGL2, FGR, FHOD1, FILIP1L, FIS1, FJX1, FKBP15, FLI1, FLVCR1, FMNL2, FNBP1, FOLR2, FPR1, FPR3, FRAS1, FRMD4A, FRMD8, FUOM, FUT4, FUT8, FXYD1, FYB1, GAB3, GADD45GIP1, GALC, GALNT10, GALNT3, GALNT7, GAMT, GAPT, GAS2L3, GASK1B, GATA3, GATD3, GATM, GBA3, GBE1, GBP1, GBP2, GBP3, GBP4, GBP5, GC, GCA, GCC2, GCNT1, GCSH, GEM, GFRA4, GGACT, GGTA1, GIMAP1, GIMAP2, GIMAP4, GIMAP6, GIMAP7, GIMAP8, GIT2, GJB1, GLIPR1, GLIS3, GLS, GLUD1, GLUD2, GLYAT, GLYCTK, GMFG, GMIP, GNA13, GNB4, GNG2, GNMT, GNPTAB, GNS, GOLM1, GORAB, GPBAR1, GPD2, GPNMB, GPR171, GPR18, GPR65, GPRC5B, GPRC5C, GPRIN3, GPS1, GRHPR, GRIN3A, GRK3, GRK6, GRN, GSK3B, GTF2IRD2, GTPBP1, GUCA2B, GUCY1A1, GUCY1B1, GZMA, GZMB, GZMK, H2AX, HAAO, HACL1, HADH, HAGH, HAO1, HAO2, HAVCR2, HCK, HCLS1, HCST, HDAC3, HEBP1, HEBP2, HECA, HECTD2, HEG1, HELLS, HENMT1, HEXIM2, HIBADH, HIBCH, HIF1A, HINT1, HINT2, HIVEP2, HJURP, HJV, HK1, HK2, HK3, HKDC1, HLA-A, HLA-DMA, HLA-DMB, HLA-DOA, HLA-DOB, HLA-DPB1, HLA-DRA, HLA-E, HLA-F, HLA-G, HMGCL, HMGCS2, HMGN3, HMMR, HOMER2, HP, HPD, HPN, HPSE, HPX, HRG, HS3ST1, HSBP1L1, HSD11B1, HSD17B10, HSD17B11, HSD17B6, HSD17B8, HSH2D, HSPA6, HSPBAP1, HSPD1, HSPE1, HSPH1, HUWE1, HVCN1, HYI, ICAM1, ICOS, IDH1, IDH3B, IDO1, IER5, IER5L, IFI16, IFI27, IFI44, IFI44L, IFI6, IFIH1, IFIT2, IFIT3, IFIT5, IFITM1, IFNG, IFNGR1, IFNGR2, IFRD2, IFT46, IFT80, IGSF6, IKBKB, IKZF1, IKZF2, IKZF3, IL10RA, IL12A, IL12RB1, IL15, IL16, IL18, IL21R, IL27RA, IL2RB, IL2RG, IL32, IL4I1, IL7R, INPP4A, INPP4B, INPP5A, INPP5D, INTS6L, INTU, IPCEF1, IQGAP1, IRAG2, IRAK3, IRF1, IRF4, IRF9, ISG15, ISG20, IST1, ITGA4, ITGAL, ITGAM, ITGAV, ITGAX, ITGB2, ITGB8, ITIH1, ITIH2, ITK, ITM2A, ITPKB, ITPR1, JADE2, JAG1, JAK2, JAK3, JAML, JCHAIN, JTB, KANSL3, KBTBD11, KBTBD8, KCNJ10, KCNJ16, KCNJ2, KCNN2, KCNN4, KCTD12, KCTD16, KDM3B, KDM5A, KHK, KIDINS220, KIF11, KIF22, KIF2A, KIF4A, KIRREL1, KLF2, KLF4, KLF6, KLHDC2, KLHDC9, KLHL6, KLRB1, KNG1, KNL1, KNTC1, KPNA2, KPNA5, KRT7, LACC1, LAIR1, LAMA4, LAMP3, LAPTM5, LAT, LAX1, LBH, LCK, LCN2, LCP1, LCP2, LDHA, LDHD, LEF1, LGALS2, LGALS3, LGALS3BP, LGMN, LHFPL2, LIF, LILRA1, LILRB1, LILRB2, LILRB3, LIMA1, LIMD2, LIME1, LIMK2, LNP1, LNPEP, LOC728392, LOXL1, LPAR5, LPAR6, LPCAT1, LPCAT4, LPXN, LRP10, LRRC8B, LRRK1, LRTOMT, LTB, LUM, LY75, LY86, LY9, LY96, LYN, LYVE1, LYZ, MACROD1, MACROH2A1, MAD2L1, MAIP1, MAML2, MAN2B1, MAOB, MAP2K1, MAP2K6, MAP3K1, MAP3K8, MAP4, MAP9, MAPK1IP1L, MAPK9, MAPRE1, MARCHF1, MARCHF7, MARCKS, MAT1A, MAX, MBOAT1, MCEE, MCM2, MCM3, MCM4, MCM5, MCM6, MCOLN2, MCTP1, MCUB, MDFIC, MDK, ME2, MEF2A, MEST, METTL22, METTL23, METTL26, METTL4, METTL8, MEX3C, MFSD6, MGA, MGAT4A, MGAT5, MGMT, MGP, MGST1, MIB2, MICAL1, MICB, MID1, MIDEAS, MIER3, MILR1, MIMS2, MINK1, MIS18BP1, MKI67, MKNK1, MLKL, MMAB, MMACHC, MMP7, MNDA, MOB1A, MOB1B, MOB3A, MPC2, MPEG1, MPND, MPST, MR1, MRAS, MRC2, MROH2A, MRPL16, MRPL23, MRPL24, MRPL34, MRPL45, MRPL55, MRPS15, MRPS9, MS4A1, MS4A14, MS4A4A, MS4A7, MSANTD4, MSH2, MSN, MSR1, MSRA, MSRB2, MT-ATP6, MT-CO1, MT-CO2, MT-ND2, MT-ND4, MT1E, MTERF4, MTFR1, MTHFD2, MTMR11, MTMR2, MVP, MX1, MX2, MYADM, MYBL1, MYLIP, MYO1G, MYO5A, MYO6, MYOF, MZB1, NAA38, NAA40, NABP1, NACA, NALCN, NAXE, NBN, NCEH1, NCF2, NCK1, NCKAP1L, NCOA5, NCOA7, NCOR2, NDC80, NDE1, NDUFA13, NDUFA2, NDUFB1, NDUFB2, NDUFB4, NDUFB8, NDUFC1, NDUFS2, NDUFV1, NEB, NEDD1, NEDD9, NELL2, NEMP1, NENF, NEURL3, NF2, NFATC2, NFKBIE, NGEF, NHS, NIBAN1, NIN, NIPSNAP1, NIPSNAP2, NIT1, NIT2, NKG7, NLRC3, NLRC5, NMI, NMRK1, NOAZFP, NOD2, NOL8, NPAT, NPNT, NR1I3, NR2C2, NRROS, NSMAF, NSMCE4A, NT5C3A, NT5C3B, NTHL1, NTS, NUB1, NUDT5, NUDT6, NUDT9, NUF2, NUP160, NUSAP1, OAS1, OAS2, OAS3, OCIAD2, OGFRL1, OIP5, OLFML2B, OPLAH, ORM1, OSBPL3, OSBPL7, OSCAR, OVGP1, P2RX5, P2RY14, P2RY8, PABIR2, PAG1, PAN3, PAPLN, PAQR8, PARD3B, PARD6A, PARK7, PARP11, PARP12, PARP14, PARP8, PARP9, PARVG, PATL2, PAX6, PBK, PCBD1, PCBP2, PCED1B, PCK2, PCLAF, PCOLCE2, PCYT2, PDE7A, PDGFD, PDP1, PEA15, PEBP1, PECAM1, PEX16, PEX19, PFKFB1, PFKFB3, PFKFB4, PFKP, PGAP3, PGM1, PGM2L1, PGRMC1, PGS1, PHACTR2, PHB2, PHEX, PHF11, PHF20, PHF21A, PHGDH, PHIP, PHKA1, PHTF2, PHYH, PHYHD1, PIGR, PIK3AP1, PIK3CD, PIK3CG, PIK3R3, PIK3R5, PILRA, PIM3, PINK1, PIP4K2A, PIPOX, PIWIL4, PKLR, PKM, PKNOX1, PLA2G15, PLA2G2A, PLA2G2D, PLA2G4A, PLA2G4D, PLA2G7, PLAAT4, PLAGL1, PLAUR, PLBD1, PLCL1, PLCXD2, PLEK, PLEKHA2, PLEKHB2, PLEKHO1, PLEKHO2, PLG, PLK4, PLP2, PLPBP, PLSCR1, PLTP, PLXDC2, PLXNA1, PLXNC1, PMVK, PNMA8A, PNP, POC1B, POLR2J, PON1, PON3, POP7, POU2AF1, POU2F2, PPIP5K2, PPP1R12A, PPP1R16A, PPP1R16B, PPP1R18, PPP1R1A, PPT1, PRC1, PRDM1, PRDM6, PRDX3, PRDX6, PRF1, PRKCB, PRKCQ, PRKD2, PRKX, PROC, PRODH2, PROS1, PRPS2, PRRC2C, PRXL2B, PSEN1, PSMB1, PSMB10, PSMB8, PSMB9, PSTPIP2, PTAFR, PTBP3, PTGDS, PTGER4, PTOV1, PTPN2, PTPN22, PTPN6, PTPN7, PTPRC, PTPRCAP, PTPRE, PVRIG, PXDN, PXK, PXMP2, QDPR, QPRT, QTRT2, R3HCC1, RAB10, RAB13, RAB31, RAB33A, RAB8B, RAC2, RACGAP1, RAD21, RAD51, RAD51AP1, RAMP1, RAP1GAP2, RAP2A, RAP2B, RAPGEF6, RARRES1, RARRES2, RASA2, RASGEF1A, RASGRP1, RASSF2, RASSF4, RASSF5, RAVER2, RB1, RBBP4, RBL1, RBM14, RBM15, RBMS2, RBP4, RBP5, RC3H2, RCAN3, RCBTB1, RCC2, RCN2, RCSD1, REC8, RECQL, REEP2, REEP5, REL, RELL1, RERG, REST, RETREG1, REX1BD, RFC4, RFX3, RFX5, RFX7, RGCC, RGL1, RGS1, RGS10, RGS18, RHNO1, RHOH, RHOQ, RIDA, RIPK2, RIPOR2, RMI1, RNASE1, RNASE4, RNASE6, RNASEL, RNASET2, RND2, RNF114, RNF130, RNF145, RNF149, RNF150, RNF19A, RNF213, RNF44, RNF6, ROBO1, ROCK1, RP2, RPAP3, RPL10A, RPL11, RPL14, RPL18, RPL22, RPL24, RPL3, RPL30, RPL32, RPL37, RPL37A, RPL41, RPL6, RPL7, RPL9, RPLP0, RPS14, RPS15A, RPS16, RPS17, RPS18, RPS23, RPS24, RPS27, RPS29, RPS6, RPS6KC1, RPS7, RPUSD3, RRAGC, RRM2, RRM2B, RSAD2, RTN1, RTN4, RTP4, RUBCN, RUBCNL, RUNDC1, RUNX2, RUNX3, S100A11, S100A4, SAMD3, SAMD9, SAMD9L, SAMHD1, SAMSN1, SAP18, SARDH, SARM1, SASH1, SASH3, SAT2, SC5D, SCG5, SCLT1, SCPEP1, SDC2, SDC3, SDHD, SDR39U1, SEC62, SECTM1, SEL1L3, SELENBP1, SELENOH, SELL, SELPLG, SEMA3C, SEMA4D, SEPHS2, SEPTIN4, SERPINA1, SERPINA3, SERPINA4, SERPINA5, SERPINB1, SERPINB9, SERPINC1, SERPIND1, SERPINE2, SERPINF1, SERPING1, SETD6, SETX, SFMBT2, SFPQ, SGCB, SGF29, SGK1, SGO2, SGPP1, SH2B3, SH2D1A, SH2D1B, SH2D4A, SH3BGRL, SHD, SHISA3, SHKBP1, SHMT2, SHPRH, SIDT1, SIGIRR, SIGLEC1, SINHCAF, SIRPB2, SIRT3, SIRT5, SIT1, SIVA1, SKAP2, SLA, SLAMF1, SLAMF7, SLAMF8, SLC10A1, SLC12A2, SLC15A2, SLC17A2, SLC17A9, SLC18B1, SLC22A1, SLC25A10, SLC25A24, SLC25A26, SLC25A36, SLC26A2, SLC27A5, SLC2A2, SLC2A3, SLC2A6, SLC30A7, SLC36A1, SLC37A2, SLC38A1, SLC38A6, SLC39A10, SLC44A2, SLC47A1, SLC4A7, SLC66A2, SLC6A13, SLC6A14, SLC6A6, SLC71A2, SLC7A1, SLC7A7, SLC8A1, SLC9B2, SLFN11, SLFN13, SMCR8, SMDT1, SMIM11, SMIM19, SMIM26, SMUG1, SMURF2, SNRNP25, SNTB2, SNX16, SNX20, SNX6, SOCS3, SOCS4, SOD1, SORD, SOX4, SOX9, SP100, SP110, SP140, SP3, SPAST, SPATC1L, SPATS1, SPATS2, SPECC1L, SPG21, SPP1, SPR, SPRED1, SPRING1, SPRYD4, SPTLC2, SRGN, SSH2, ST13, ST3GAL6, ST8SIA1, ST8SIA4, STAC, STAP1, STARD10, STAT1, STAT2, STIL, STK10, STK17A, STK17B, STK24, STK26, STK38, STK39, STK4, STON1, STON2, STRADB, STX11, STX6, STX7, SUCO, SUGCT, SURF1, SUSD1, SUSD6, SWAP70, SWI5, SYK, SYNE2, SYNPO, SYT13, SYTL1, TACC1, TACC3, TACO1, TACSTD2, TAF2, TAGAP, TAP1, TAP2, TAPBP, TASOR, TAT, TATDN2, TBC1D10C, TBC1D31, TBC1D9B, TBCA, TCEA3, TCF19, TCF4, TCIRG1, TECR, TENT2, TES, TF, TFEC, TFPI2, TFR2, TGDS, TGFB1, TGFBR2, THBS2, THEM6, THEMIS2, TIFA, TIGIT, TIMP1, TLE4, TLNRD1, TLR2, TLR3, TLR4, TLR7, TLR8, TM6SF1, TM6SF2, TMBIM4, TMBIM6, TMC6, TMC8, TMEM120A, TMEM131, TMEM144, TMEM176B, TMEM208, TMEM229B, TMEM230, TMEM243, TMEM256, TMEM52, TMEM53, TMEM59, TMEM65, TMPRSS6, TMSB10, TMT1A, TNF, TNFAIP2, TNFAIP3, TNFAIP8, TNFRSF17, TNFRSF21, TNFSF13B, TNFSF15, TOGARAM2, TOLLIP, TOP1, TOP2A, TOPBP1, TOX, TOX3, TPD52L1, TPP1, TPPP2, TPT1, TRAF3, TRAF3IP3, TRAF5, TRAFD1, TRAPPC6A, TRAT1, TRERF1, TRIB2, TRIM14, TRIM21, TRIM22, TRIM38, TRIM69, TRPV2, TSC22D3, TSPAN33, TSR2, TSSK3, TTC36, TTK, TTL, TTR, TTYH3, TUBA1A, TUG1, TXNDC16, TYMS, TYROBP, U2AF2, UBA52, UBA6, UBASH3A, UBASH3B, UBB, UBE2C, UBE2D1, UBE2L6, UBR1, UCP2, UGCG, UGP2, UGT2B28, UNC13D, UNC5C, UPB1, UPRT, USE1, USP33, USP8, UTRN, VAMP1, VAV1, VAV3, VCAN, VEPH1, VIM, VOPP1, VPS13C, VPS33A, WARS1, WASHC2C, WASHC4, WDFY4, WDR83OS, WIPF1, WIPF2, WSB1, WWC3, XAF1, XCL1, XPO1, XRCC5, YBX3, YLPM1, YWHAB, YWHAZ, ZAP70, ZBED5, ZBTB1, ZBTB11, ZBTB33, ZBTB38, ZC3HAV1, ZDHHC20, ZDHHC23, ZDHHC7, ZEB2, ZFP36L2, ZFP90, ZFTRAF1, ZFYVE16, ZFYVE21, ZG16, ZGPAT, ZMYND12, ZNF101, ZNF106, ZNF107, ZNF117, ZNF143, ZNF200, ZNF217, ZNF235, ZNF430, ZNF511, ZNF518A, ZNF518B, ZNF529, ZNF544, ZNF585B, ZNF644, ZNF655, ZNF677, ZNF688, ZNF700, ZNF711, ZNF771, ZNF827, ZNF83, ZNF831, ZNF92, ZNFX1, ZNHIT1, ZSWIM6, ZWILCH, ZWINT
Column: IMT2-3-e221-s001.xlsx-S3-Table_S3_Differential_expressed_genes_HBeAg_Hepatitis_vs_HBeAg-_infection

Paper: PMC11316924 (part 1 of 2)
